Gene lists read by software from the paper's tables and supplementary files (Rummagene). Names were converted to human gene symbols, whatever the organism studied; row order is not kept.

Genes (33): XAF1, PDGFRB, MMP2, ITCH, ERBB2, PGK1, PDCD5, FADD, NCOA7, KDR, MET, CDK6, EGFR, IFITM1, UBA2, B3GALT6, FLT4, IGF1R, CDK3, MARCKS, MTOR, ERBB3, CDK1, EPHB2, MMP7, SRC, CDK4, GZF1, TBP, PARP1, DYRK2, TCF7L2, APAF1
Column: 41598_2017_Article_7604.nxml--gene
Caption: On Affymetrix microarray analysis of tumors from the 78 cancer and **2**  Representative amplified genomic loci and genes by microarray analysisSurvival associated genes from Chip resultsXAF1IFITM1DYRK2NCOA7UBA2EPHB2PDCD5FADDB3GALT6MARCKSGZF1APAF1ITCHTCF7L2GC therapeutic targetsEGFRMMP7METERBB2CDK1CDK6IGF1RCDK4SRCKDRMMP2PDGFRBERBB3PARP1FRAP1FLT4CDK3Reference genesTBPPGK1

Paper: PMC5548732
